Paper: PMC9874836
Source: Rummagene, which extracts columns of genes from supplementary tables. Genes are given as human symbols even where the study used another organism, and not in the table's order.

Column: PRCA-9999-2200070-s003.xlsx-Supplementary_File_2-Gene_Name
Genes (97): A1BG, A2M, ACTB, AGT, ALB, ANPEP, APCS, APOA1, APOA2, APOA4, APOB, APOC3, AZGP1, B2M, BCHE, C1QA, C2, C3, C4A, C4B, C4BPA, C5, C6, C8B, C9, CA1, CD14, CFB, CFD, CFH, CFHR1, CFI, CLEC3B, CP, CPN1, CPN2, CRP, EEF1A1, ENO1, F10, F12, F13B, F9, FCGBP, FCGR3A, FCN2, FGA, FGB, GC, GGH, H2AC20, H2BC21, HABP2, HBB, HP, HPR, HPX, HSPA5, IGF2, IGFBP3, ITIH2, ITIH3, ITIH4, KRTDAP, LBP, LGALS3BP, MB, MST1, NPM1, NRP1, ORM1, ORM2, PCSK9, PI16, PLG, PROS1, PRSS1, QSOX1, S100A9, SAA1, SAA2, SAA4, SELENOP, SERPINA1, SERPINA3, SERPINA4, SERPINA6, SERPINF2, SERPING1, SOD1, TGFBI, TIMP1, TTR, UGP2, VCAM1, VIM, VWF

Column: PRCA-9999-2200070-s003.xlsx-Supplementary_File_3-Protein_Names
Genes (185): A1BG, A2M, ACTA2, ACTB, ACTBL2, ACTG1, ACTG2, AFM, AGT, AHSG, ALB, AMBP, ANPEP, APCS, APOA1, APOA2, APOA4, APOB, APOC1, APOC2, APOC3, APOD, APOE, APOH, APOL1, APOM, ATRN, AZGP1, B2M, BCHE, C1QA, C1QB, C1QC, C1R, C1RL, C1S, C2, C3, C4A, C4B, C4BPA, C5, C6, C7, C8A, C8B, C8G, C9, CA1, CALD1, CAT, CD14, CD44, CD5L, CFB, CFD, CFH, CFHR1, CFHR2, CFHR5, CFI, CFP, CLEC3B, CLU, CNDP1, CP, CPB2, CPN1, CPN2, CRISP3, CRP, CST3, ECM1, EEF1A1, ENO1, F10, F12, F13A1, F13B, F2, F5, F9, FAM153A, FBLN1, FCGBP, FCGR3A, FCN2, FCN3, FETUB, FGA, FGB, FGG, FN1, GC, GGH, GPLD1, GSN, H2AC20, H2BC21, HABP2, HBA1, HBB, HBD, HGFAC, HP, HPR, HPX, HRG, HSPA5, IGF2, IGFALS, IGFBP3, IGLL5, ITIH1, ITIH2, ITIH3, ITIH4, JCHAIN, KLKB1, KNG1, KRTDAP, LBP, LCAT, LGALS3BP, LPA, LRG1, LUM, LYZ, MASP2, MB, MBL2, MST1, NPM1, NRP1, ORM1, ORM2, PCSK9, PF4, PGLYRP2, PI16, PIGR, PLG, PLTP, PON1, PPBP, PROC, PROS1, PROZ, PRSS1, PTGDS, PZP, QSOX1, RBP1, RBP4, S100A8, S100A9, SAA1, SAA2, SAA4, SELENOP, SELL, SERPINA1, SERPINA10, SERPINA3, SERPINA4, SERPINA6, SERPINA7, SERPINC1, SERPIND1, SERPINF1, SERPINF2, SERPING1, SHBG, SOD1, TF, TGFBI, THBS1, TIMP1, TTR, UGP2, UGT8, VCAM1, VIM, VTN, VWF

Column: PRCA-9999-2200070-s003.xlsx-Supplementary_File_4-Cluster_1-_Cluster_2_Proteins
Genes (23): ASS1, CD163, CST3, ENO1, FCGR3B, FGA, H2AC20, H2BC21, HLA-A, HP, IGFBP4, LDHA, MST1, PFN1, PKM, S100A9, SAA1, SAA2, SBSN, SERPINA1, SERPINA3, SOD1, VNN1

Column: PRCA-9999-2200070-s003.xlsx-Supplementary_File_4-Unnamed_3
Genes (76): A2M, ADAMTS13, AGT, AHSG, APCS, APOA2, APOB, APOC2, APOC3, APOF, APOH, APOM, ATRN, BTD, C1QA, C1R, C1RL, C1S, C4B, C4BPB, C8A, C8B, CD14, CD44, CD5L, CFHR1, CFHR2, CLEC3B, CPN1, CPN2, ECM1, F10, F12, F13B, FETUB, FN1, GC, GGH, GPLD1, GPX3, HGFAC, HPX, INTS6L, ITIH2, ITIH4, JCHAIN, KLKB1, KNG1, KRTDAP, LCP1, LGALS3BP, LTBP1, LUM, MASP1, MASP2, ORM1, ORM2, PF4, PGLYRP2, PLA2G7, PLG, PLTP, PON1, PRG4, PROC, PZP, SERPINA10, SERPINA4, SERPINA5, SERPINA6, SERPINA7, SERPINC1, SERPINF2, SHBG, TFRC, VTN

Column: PRCA-9999-2200070-s003.xlsx-Supplementary_File_5-Network_Community_Proteins
Genes (17): C2, C3, C4B, C5, C6, C8B, CD14, CFB, CFH, CFHR1, CFI, CPN1, CPN2, FCGBP, GC, LBP, TFAP2A

Column: PRCA-9999-2200070-s003.xlsx-Supplementary_File_5-Unnamed_1
Genes (19): A2M, APCS, APOB, APOE, B2M, C1QA, C4BPA, C9, CRP, F10, F9, FCGR3A, FCN2, LDLR, LRP1, PCSK9, PROS1, QSOX1, TGFBI

Column: PRCA-9999-2200070-s003.xlsx-Supplementary_File_5-Unnamed_2
Genes (6): AGT, F12, GP1BA, HABP2, KNG1, VWF

Column: PRCA-9999-2200070-s003.xlsx-Supplementary_File_5-Unnamed_3
Genes (29): ACTB, ANPEP, AZGP1, CHD3, CUL2, EEF1A1, EGFR, FUS, GGH, GTPBP4, H2AC20, H2BC21, HSPA5, LGALS3BP, MB, NPM1, OS9, PI16, PUF60, RAD18, RPL14, S100A8, S100A9, SELENOP, TRIM25, TTR, UGP2, VCAM1, VIM

Column: PRCA-9999-2200070-s003.xlsx-Supplementary_File_5-Unnamed_5
Genes (9): BCHE, CPSF7, ENO1, ESR2, FGA, FGB, FLNA, NRP1, SOD1

Column: PRCA-9999-2200070-s003.xlsx-Supplementary_File_5-Unnamed_6
Genes (21): A1BG, ALB, APOA1, APOA2, APOA4, APOC3, C4A, CA1, CP, GDPD1, HBB, HP, HPR, HPX, ICE2, MAPK6, ORM1, ORM2, PRSS1, SAA4, SERPINA1

Column: PRCA-9999-2200070-s003.xlsx-Supplementary_File_5-Unnamed_7
Genes (19): CFD, CLEC3B, F13A1, F13B, FN1, IGF2, IGFBP1, IGFBP3, ITIH2, ITIH3, ITIH4, PLG, SERPINA4, SERPINA6, SERPINF2, SERPING1, TF, TIMP1, TNFAIP6
